Paper: PMC13661999
Gene lists read by software from the paper's tables and supplementary files (Rummagene). Names were converted to human gene symbols, whatever the organism studied; row order is not kept.

Column: v1.xml-TABLE_4-Gene
Genes (14): MIF, GPC5, NANOG, TLR4, IL6, IFIH1, GAPDH, IL10, DAZL, CDKAL1, CD14, BAX, TNF, CLSPN
